Source: Rummagene, which extracts columns of genes from supplementary tables. Genes are given as human symbols even where the study used another organism, and not in the table's order.

Genes (24): ATXN1, CADM3, CTSB, CYTH3, DDIT4, DIRAS1, HBP1, HDLBP, IRS2, MAFG, NIPAL3, PDE4D, PGM3, PIM1, PLXNA1, PTAR1, RAB11FIP5, RAB5B, SEMA4C, SERP1, SGK1, SLC6A9, TMED9, TRIM33
Column: mmc1.pdf-0-Gene_name; mmc4.pdf-16-Gene_name

Paper: PMC13239735
